Paper: PMC11415809
Source: Rummagene, which extracts columns of genes from supplementary tables. Genes are given as human symbols even where the study used another organism, and not in the table's order.

Column: mmc1.xlsx-LINCS_reversing_compounds-targets
Genes (78): TRPV1, IGF1R, HSP90AA1, HDAC6, PTGER3, XDH, PIK3CG, TOP2A, HTR1A, HMGCR, CASP3, KDM4E, CDK1, FNTA, RAF1, HDAC3, VDR, TYMS, AKT1, CACNA1B, FKBP1A, DPP4, FOXM1, AXL, GCGR, CNR2, TBXA2R, GLRA3, AURKA, APP, KDR, SLC6A4, RHOA, HDAC1, SLC6A2, AR, ATP1A1, MTOR, PIK3CA, MMP13, NR4A1, ALK, ATP5F1A, OPRK1, IKBKB, ALDH2, PDE9A, CACNA1C, IDH1, TGFBR1, ALOX5AP, FLT4, P2RY12, BTK, GUCY1B1, GABRA1, OPRD1, NFE2, TUBB, CYCS, XPO1, NPSR1, CHRM1, MAP2K1, AGTR1, SELP, MKNK1, SCN10A, F10, ATM, KCNN4, TERT, EGFR, PORCN, CAMK2A, LDLR, PSMB1, JUN

Column: mmc1.xlsx-LINCS_mimicking_compounds-targets
Genes (88): CSNK2A1, CYP17A1, DNMT1, MDM2, ADRA1A, TOP1, HMGCR, HRH1, PRKCB, CYSLTR1, PGR, ACSL1, ATP1A1, HRH2, TRHR, SLC6A9, DGKA, MGMT, IMPA1, TBXAS1, CDK2, APP, MDM4, OXTR, TYMS, FLT3, DPP4, GBA1, HDAC6, CHRNA7, PDE5A, PARP1, ACHE, PTGS2, PTPN1, ADRA1B, ATP4A, ADRA2B, GRIA1, ADORA3, TSPO, GNRHR, HTR3A, PPARG, RORC, BTK, ESR1, GSK3B, DRD2, ALOX5, KCNA5, PTGER4, HNMT, PDGFRB, PDE10A, MAPK8, AKR1B1, PPARD, HTR2A, SSTR4, OPRD1, PTGDR, GRM4, PIM1, ADH1C, OPRK1, NR3C1, PIK3CA, IKBKB, ATP5F1A, ADRB1, TOP2A, GRIN2B, XDH, CDH2, AR, NFE2L2, PYGL, GSR, ADRB2, KCNN4, MET, CERS1, ERBB2, CTSB, TYR, RRM1, DHODH
